Paper: PMC11663184 (part 1 of 2)
Source: Rummagene, which extracts columns of genes from supplementary tables. Genes are given as human symbols even where the study used another organism, and not in the table's order.

Column: 10238_2024_1525_MOESM1_ESM.xlsx-S1_1-Table_S1_1_Differentially_expressed_genes_for_FUS_high-_and_low-expressed_samples
Genes (1860): A2M AAMP AAR2 AARS1 AARS2 ABCF1 ABHD12 ABHD14B ABI3BP ABLIM1 ABT1 ACIN1 ACKR1 ACOT7 ACP1 ACP2 ACTA2 ACTG2 ACTL6A ACTMAP ACTN1 ACTR2 ACVR1B ADAR ADCY5 ADISSP ADNP ADRM1 AGFG2 AGMAT AGR2 AGR3 AGRN AHCY AHNAK AHNAK2 AHSA1 AIP AJUBA AKAP12 AKAP17A AKAP9 AKIRIN1 AKIRIN2 AKT1S1 ALDH16A1 ALDH1B1 ALG3 ALKBH5 ALOX5AP ALYREF AMD1 ANAPC11 ANGPTL1 ANGPTL2 ANKRD11 ANLN ANP32A ANP32B ANP32E ANTKMT ANTXR1 ANTXR2 ANXA1 ANXA10 ANXA2 ANXA5 ANXA6 AOC3 AP1M2 AP1S1 AP2S1 AP3D1 APH1A API5 APMAP APOD ARF1 ARF3 ARF4 ARF5 ARF6 ARFGAP1 ARFGAP2 ARGLU1 ARHGAP39 ARHGAP4 ARHGEF1 ARID1A ARID3A ARL6IP5 ARL8B ARLN ARMC6 ARPC1A ARPC5L ARRDC3 ASB2 ASCL2 ASF1B ASPH ASPN ASPSCR1 ATAD2 ATAD3A ATF5 ATF6B ATIC ATL3 ATP11A ATP13A1 ATP13A2 ATP13A3 ATP1A2 ATP2A2 ATP2B4 ATP2C1 ATP5MF ATP6V0E1 ATP6V1E1 ATP9A ATXN2L ATXN7L3 ATXN7L3B AUP1 AURKA AURKAIP1 AURKB B3GALT6 B4GAT1 BAG2 BAG3 BAG6 BAMBI BANF1 BARX1 BATF BAX BAZ1A BAZ1B BAZ2A BCAT2 BCL2L1 BCL2L12 BCLAF1 BIRC5 BNIP3L BOP1 BRAT1 BRD2 BRD4 BRI3BP BRK1 BRMS1 BSG BTBD2 BUB1 BUB1B BUB3 BUD13 BUD23 BUD31 BYSL BZW1 BZW2 C11orf96 C1QBP C1R C1S C2orf72 C6orf62 C7 C8orf82 CA2 CABIN1 CACNA1H CACYBP CAD CALD1 CALM1 CALM3 CALR CALU CAMSAP3 CAP2 CAPN15 CAPN2 CAPRIN1 CARD10 CARM1 CARMIL1 CARTPT CASP2 CASQ2 CAST CAV1 CAV2 CAVIN1 CAVIN3 CBFB CBLC CBR1 CBX1 CBX2 CBX3 CBX4 CCAR1 CCAR2 CCDC124 CCDC137 CCDC167 CCDC34 CCDC69 CCDC80 CCDC86 CCDC97 CCNA2 CCNB1 CCNB2 CCND1 CCNI CCNL2 CCT3 CCT4 CCT5 CCT7 CCT8 CD320 CD40 CD59 CD93 CDC123 CDC16 CDC20 CDC25B CDC34 CDC37 CDC42SE1 CDC45 CDC5L CDCA4 CDCA5 CDCA7 CDCA8 CDHR2 CDK1 CDK11B CDK16 CDK2AP2 CDK4 CDK9 CDKN1A CDKN1B CDT1 CDV3 CDX2 CEBPA CEBPB CEBPG CELF1 CENPA CENPB CENPF CENPM CENPV CENPW CENPX CEP131 CEP170B CEP55 CFD CFH CFL2 CGN CHAF1A CHD3 CHERP CHID1 CHKA CHLSN CHMP1A CHMP4B CHP2 CHRAC1 CHRDL1 CHRDL2 CHTF18 CHTOP CIAO1 CIAO2B CIMAP1B CKAP2 CKAP4 CKAP5 CKS1B CKS2 CLASRP CLC CLCA2 CLIC4 CLIP2 CLIP3 CLK2 CLMP CLPP CLPTM1 CLPTM1L CLTA CLUH CMTR1 CNN1 CNNM3 CNOT11 CNOT3 CNOT9 CNP CNPY3 COASY COL14A1 COL15A1 COL3A1 COL6A2 COL6A3 COL8A1 COLGALT1 COMMD7 COPA CORO1B CORO1C COX17 COX4I1 COX6B1 COX7A1 CPA3 CPED1 CPLX1 CPNE1 CPSF1 CPSF4 CPSF6 CPSF7 CPXM2 CRB3 CRIP2 CRISPLD2 CRKL CRNKL1 CRTAP CRTC2 CRYAB CS CSAG1 CSE1L CSK CSNK1G2 CSPG4 CSRP1 CSTF2 CTAG2 CTBP1 CTDNEP1 CTNNB1 CTNNBL1 CTSK CTSO CTU1 CUL4A CUL7 CXCL1 CXCL6 CXCL8 CXCL9 CYBA CYBRD1 CYP1B1 CYP2B6 CYP3A4 DAB2 DACT3 DAP3 DAXX DAZAP1 DAZAP2 DBF4 DBI DCAF12 DCAF15 DCAF7 DCN DDAH2 DDOST DDR2 DDRGK1 DDX18 DDX21 DDX23 DDX27 DDX39A DDX49 DDX54 DDX56 DEF6 DEK DENND4B DENR DEPDC1B DES DGCR2 DGUOK DHCR7 DHX15 DHX16 DHX30 DHX34 DHX9 DIO2 DIXDC1 DKC1 DLAT DLGAP5 DMPK DNAAF5 DNAJA1 DNAJB4 DNAJB5 DNMT1 DNMT3B DNPEP DNPH1 DNTTIP1 DOHH DOT1L DPH2 DPM1 DPM2 DPP3 DPP7 DPP9 DPYSL3 DSN1 DSTN DTL DTX2 DTX4 DTYMK DUS1L DUSP1 DUSP3 DUT DVL1 DVL3 DYNC2I2 E2F1 E2F4 EBNA1BP2 EBPL ECI1 ECRG4 ECSIT ECT2 EDC4 EDEM2 EDNRA EFNA4 EHD2 EHMT2 EI24 EID1 EIF2AK1 EIF2S2 EIF3A EIF3B EIF3J EIF3L EIF4A3 EIF4EBP1 EIF4G1 EIF4H EIF5A EIF5B EIF6 ELAVL1 ELK1 ELN EMD EMILIN1 EML4 EMP1 ENC1 ENOPH1 ENSA ENTPD6 ENTR1 ENTREP3 EPHB4 EPN1 ERAL1 ERF ERG28 ERGIC1 ERGIC3 ERH ERP29 ESF1 ESPL1 ESRRA ETV4 ETV7 EWSR1 EXOSC4 EXOSC5 EZH2 EZHIP F13A1 FAAP100 FAM110A FAM114A1 FAM174C FAM32A FAM43A FARSA FASN FASTK FASTKD4 FASTKD5 FBL FBLN1 FBLN5 FBN1 FBRS FBRSL1 FBXL14 FBXL19 FBXL5 FBXL6 FBXO32 FBXO46 FEN1 FER1L6 FERMT2 FGF7 FGFR3 FGFR4 FGFRL1 FGL2 FH FHL1 FHL2 FILIP1L FKBP1A FKBP3 FKBP4 FLAD1 FLII FLNA FLNC FLVCR1 FOLR2 FOXA2 FOXC1 FOXF1 FOXF2 FOXK2 FOXM1 FOXP4 FOXQ1 FOXRED2 FPGS FPR1 FRAT2 FRMD8 FRZB FSCN1 FSTL1 FUBP1 FURIN FUS FUT3 FYCO1 FZD5 FZR1 GADD45GIP1 GALM GALNT2 GANAB GAR1 GASK1B GATAD2A GATD1 GBA2 GCN1 GEM GGCT GGH GID8 GIGYF1 GINS1 GINS2 GIT1 GKN2 GLE1 GLO1 GLS GLTPD2 GMCL1 GMEB2 GMIP GMNN GNA11 GNB2 GNG11 GNG12 GNL3 GNL3L GOLM1 GOT2 GPAA1 GPATCH4 GPD1L GPI GPNMB GPR183 GPRC5B GPS1 GPX3 GPX8 GRAMD1A GRB2 GREM1 GRWD1 GSDMD GSK3A GSN GTF2F1 GTF3A GTF3C2 GTF3C5 GTF3C6 GTPBP4 GTPBP6 GTSE1 GTSF1 GUCY1A1 GUCY1B1 GYPC GYS1 H1-10 H1-4 H2AX H2AZ1 H2AZ2 H3-3A H3-3B HACD3 HAND2 HAPLN3 HBA2 HBEGF HCFC1 HDAC1 HDGF HDGFL2 HELZ2 HEPH HES1 HES6 HGH1 HIP1R HIPK3 HJURP HK1 HM13 HMCES HMG20B HMGA1 HMGB1 HMGB2 HMGB3 HMGN1 HMGN2 HNF4A HNRNPA0 HNRNPA1 HNRNPA2B1 HNRNPA3 HNRNPAB HNRNPC HNRNPD HNRNPDL HNRNPF HNRNPH1 HNRNPH3 HNRNPK HNRNPL HNRNPM HNRNPR HNRNPU HNRNPUL1 HNRNPUL2 HOPX HOXC12 HPDL HPGD HPRT1 HRAS HS6ST1 HSD3B7 HSF1 HSP90AA1 HSP90AB1 HSP90B1 HSPA4 HSPA5 HSPA9 HSPB1 HSPB6 HSPB7 HSPB8 HSPBP1 HSPD1 HSPE1 HTATSF1 HYOU1 IARS2 ICMT ID2 IDH1 IDH3B IER2 IER5L IFIT1 IFITM2 IGBP1 IGF2BP1 IGF2BP2 IGFBP2 IGFBP4 IGFBP5 IGFBP7 IL1B IL1R1 IL1RN IL27RA IL33 IL6ST ILF2 ILF3 ILRUN IMMT IMP4 IMPDH1 INAFM2 INCENP INPPL1 INTS1 INTS15 IPO5 IPO9 IQGAP3 IRAG1 IRAK1 IRF1 IRF2BP1 IRF2BP2 IRF3 ISG20L2 ISLR ITGA1 ITGA5 ITGA7 ITGA8 ITGAV ITM2B ITPA ITPKA JPH2 JPT2 KANK2 KAT2A KCNMB1 KCTD5 KDELR1 KDELR3 KDM1A KDM5C KEAP1 KHDC4 KHDRBS1 KHSRP KIAA2013 KIF11 KIF18B KIF20A KIF22 KIF2C KIF3B KIF4A KIFC1 KLF10 KLF16 KLF9 KLHDC3 KMT2B KMT2D KPNA2 KPNA3 KPNB1 KREMEN1 KRT18 KRT20 LAGE3 LAMA4 LAMB2 LAMP1 LAMP3 LARP1 LBR LEMD2 LENG8 LEPROT LGALS1 LIG1 LIMK1 LIMS2 LIN7C LIPH LLGL1 LLGL2 LMAN2 LMNB1 LMNB2 LMOD1 LMTK2 LOC102723407 LONP1 LOX LPP LRFN4 LRP5 LRPPRC LRRC45 LRRC47 LSG1 LSM14A LSM14B LSM4 LSM7 LSR LTBP1 LTBP4 LUC7L3 LUM LXN LYAR LYPLA2 LZTS3 MAD2L2 MAGEA12 MAGEA3 MAGEA6 MAGEF1 MAGOH MANF MAOA MAP1B MAP1LC3B MAP1S MAP2K2 MAP3K11 MAP4 MAP4K4 MAP7 MAPK13 MAPRE1 MAPRE2 MARCKSL1 MARS1 MARVELD1 MATN2 MAVS MAZ MBD6 MBNL2 MBOAT7 MCAM MCM2 MCM3 MCM4 MCM5 MCM6 MCM7 MCRS1 MCUR1 MDK MEA1 MED10 MED16 MED25 MED30 MED4 MEDAG MELK MELTF MEN1 MEPCE MEST METAP2 METTL26 MEX3D MFAP4 MFAP5 MFSD12 MGLL MGME1 MGP MGRN1 MICU2 MIDN MIIP MIS18A MISP3 MIX23 MKI67 MLF2 MLLT1 MMP2 MMP28 MOGS MOV10 MPC1 MPZL2 MRGBP MRGPRF MRPL11 MRPL12 MRPL14 MRPL16 MRPL20 MRPL28 MRPL3 MRPL37 MRPL4 MRPL47 MRPL9 MRPS12 MRPS2 MRPS21 MRPS26 MRPS34 MRTO4 MSRB3 MSX2 MT-CO2 MT-ND4 MT-ND4L MT-ND5 MT1M MTA1 MTA2 MTCH1 MTX2 MUC5AC MUC6 MXRA7 MYBBP1A MYBL2 MYDGF MYH11 MYL12A MYL6 MYL9 MYLK MYO1D MYOCD MZT1 MZT2A MZT2B NAA20 NABP2 NACC1 NAP1L1 NAP1L4 NASP NAT10 NBL1 NCAPD2 NCAPH2 NCBP2 NCBP2AS2 NCLN NCOA3 NCOA4 NCOA5 NCOA6 NCOR1 NCOR2 NCS1 NCSTN NDC1 NDN NDOR1 NDRG1 NDRG3 NDUFAF8 NDUFS6 NDUFV1 NECTIN2 NEK2 NELFB NELFCD NEMP1 NES NEXN NFE2L3 NFKBIB NFYA NIBAN1 NIF3L1 NIPSNAP1 NKD2 NLRC5 NLRP2 NOB1 NOC2L NOC4L NOL6 NOL7 NOLC1 NONO NOP56 NOP58 NOTCH1 NPM1 NPM3 NPTN NR2F1 NR2F6 NRM NRP2 NSD2 NSUN2 NSUN5 NT5DC2 NTN1 NTN4 NUCB1 NUCKS1 NUCLEOLIN NUDC NUDT15 NUDT19 NUDT21 NUDT4 NUF2 NUMA1 NUP153 NUP155 NUP160 NUP188 NUP205 NUP210 NUP43 NUP62 NUP98 NUTF2 NXT1 OAZ1 ODC1 OGFR OGN OLFML3 OMD OR2I1 OS9 OTUB1 PA2G4 PABPC4 PACSIN3 PAFAH1B3 PAICS PAIP1 PAK1IP1 PAK4 PALLD PAM PAPSS2 PAQR4 PARP1 PARP10 PARP14 PARVA PATL1 PATZ1 PAXX PBK PBX2 PCBP2 PCED1A PCIF1 PCMTD2 PCNA PCNX3 PCSK9 PDAP1 PDCD11 PDCD5 PDGFRA PDHA1 PDIA3 PDIA4 PDLIM3 PDLIM4 PDLIM7 PDPN PDRG1 PDZK1IP1 PDZRN3 PECAM1 PELP1 PES1 PFAS PFDN2 PFDN4 PFDN6 PFN1 PGAM5 PGM1 PGM5 PHACTR4 PHF5A PHLDA3 PHRF1 PHYH PI16 PIAS4 PIEZO1 PIGU PIH1D1 PIM2 PIP5K1A PITPNM1 PJA2 PKD2 PKDCC PKIG PKMYT1 PKN1 PKP3 PLAGL2 PLCG1 PLD3 PLEKHG4 PLEKHM2 PLIN4 PLK1 PLN PLOD3 PLPP1 PLS1 PLSCR4 PLXDC2 PLXNA1 PLXNB1 PM20D2 PMAIP1 PNKP PNN PNPT1 PNRC2 PODN POFUT1 POLD1 POLD2 POLE3 POLG POLR2A POLR2E POLR2H POLR2I POLR2J POLRMT POMP POP7 PPIA PPIL1 PPM1G PPP1R10 PPP1R12B PPP1R14A PPP1R14B PPP1R26 PPP1R35 PPP1R3C PPP1R9B PPP2R1A PPP4C PPP4R3A PPP4R3B PPP5C PPP6R1 PPRC1 PRAME PRCC PREB PRELP PRKCSH PRKD2 PRKDC PRMT1 PRNP PROSER1 PROX1 PRPF19 PRPF31 PRPF38B PRPF40A PRPF6 PRPF8 PRR11 PRR12 PRR14 PRR36 PRR7 PRRC2A PRRC2B PRRC2C PRSS23 PRUNE2 PSAT1 PSD PSENEN PSIP1 PSMA3 PSMA4 PSMB2 PSMB4 PSMB5 PSMB6 PSMC3 PSMC4 PSMD11 PSMD13 PSMD2 PSMD4 PSME3 PSMF1 PSMG3 PSPC1 PTBP1 PTBP3 PTGES3 PTGR1 PTK7 PTMA PTN PTPA PTPN1 PTPN23 PTPRA PTTG1 PUF60 PVR PYCR1 PYGO2 PYM1 QSOX1 QSOX2 QTRT1 RAB11A RAB23 RAB27B RAB31 RAB32 RABL6 RAC3 RACGAP1 RAD21 RAD23B RAD51AP1 RAE1 RAI2 RALY RAN RANBP1 RANGAP1 RAP1A RARRES2 RASSF7 RAVER1 RBBP4 RBCK1 RBM10 RBM12 RBM14 RBM15B RBM17 RBM25 RBM26 RBM38 RBM39 RBM42 RBMX RBPMS RBPMS2 RCAN2 RCC1 RCC1L RCC2 RCN1 REC8 RECQL4 REEP4 REEP5 REG4 RELB REPIN1 REXO1 REXO4 RFC2 RFC3 RFC4 RFWD3 RFX5 RFXANK RGL2 RGMA RGS2 RGS5 RHEB RHNO1 RHOB RHOT2 RHPN1 RING1 RMI2 RNASE6 RNF10 RNF11 RNF114 RNF126 RNF187 RNF26 RNF40 RNF44 RNPEP RNPS1 ROMO1 RP9 RPA1 RPIA RPL18 RPL35 RPL38 RPL41 RPL7L1 RPL8 RPN1 RPN2 RPP25 RPRD1B RPRD2 RPS19 RPS2 RPS6KA4 RPS7 RPUSD1 RRAS RRBP1 RRM1 RRM2 RRP1B RRP36 RRP9 RRS1 RTF1 RTF2 RTKN RTN4 RUVBL2 S100A12 S100A8 S100A9 S100P SAC3D1 SACK1H SAE1 SAFB SAFB2 SAMD1 SAMD4B SAPCD2 SART1 SBDS SBF1 SBNO2 SCAF1 SCAND1 SCAP SCARA3 SCARB1 SCRIB SCYL1 SDC2 SDCBP SDCBP2 SDF2L1 SDF4 SDHAF1 SDHC SDR16C5 SEC23B SELENOM SELENOW SEM1 SEPHS1 SEPHS2 SERBP1 SERINC1 SERPINB1 SERPINB3 SERPINB4 SERPINF1 SET SETD1A SETD7 SEZ6L2 SF1 SF3A2 SF3A3 SF3B1 SF3B2 SF3B3 SF3B4 SFPQ SFRP1 SFRP2 SFRP4 SGMS2 SGPL1 SGTA SH3BGRL SH3D19 SH3GLB1 SH3PXD2B SHARPIN SHKBP1 SHMT2 SI SIGIRR SIGMAR1 SINHCAF SIPA1L3 SKA2 SKA3 SKIL SLBP SLC12A9 SLC16A2 SLC1A5 SLC25A1 SLC25A11 SLC25A13 SLC25A22 SLC25A39 SLC29A2 SLC2A4RG SLC33A2 SLC35A4 SLC35F6 SLC38A10 SLC39A7 SLC3A2 SLC40A1 SLC44A1 SLC44A4 SLC4A11 SLC4A2 SLC4A4 SLC52A2 SLC5A1 SLC5A6 SLC6A20 SLC71A2 SLC75A1 SLC7A5 SLCO2A1 SLIRP SLMAP SLX9 SMARCA4 SMARCC1 SMARCC2 SMARCD1 SMARCD2 SMC1A SMC2 SMC3 SMC4 SMG5 SMG7 SMIM3 SMOC2 SMOX SMPD4 SMTN SMURF1 SMYD1 SMYD5 SND1 SNRNP200 SNRNP70 SNRPA SNRPA1 SNRPB SNRPB2 SNRPC SNRPD1 SNRPD2 SNRPD3 SNRPE SNRPF SNRPG SNX5 SNX9 SOCS1 SOD3 SORBS1 SOX12 SOX2 SOX4 SOX9 SP1 SP5 SPAG5 SPARC SPARCL1 SPATA2 SPCS2 SPINDOC SPINT2 SPON1 SPPL2B SRC SRM SRPX SRRM1 SRRM2 SRRT SRSF1 SRSF11 SRSF2 SRSF3 SRSF6 SRSF7 SRSF9 SSB SSBP1 SSBP3 SSBP4 SSC5D SSNA1 SSRP1 SSU72 ST6GAL1 STARD10 STARD7 STAT1 STAT2 STEAP3 STIP1 STK35 STK4 STMN1 STOM STOML2 STRN4 STT3A STX12 SULT1B1 SUMO1 SUMO2 SUPT16H SUPT5H SURF2 SURF6 SVIL SYMPK SYNCRIP SYNM SYNPO SYNPO2 SYVN1 SZRD1 TACC1 TACC3 TACR2 TAF15 TAF6 TAGLN TAP1 TAPBP TARDBP TARS2 TBC1D10B TBCA TBCB TBCC TCEA1 TCEAL8 TCF19 TCF20 TCF3 TCIRG1 TCN1 TCOF1 TEAD4 TELO2 TENT5B TESK1 TFAM TFDP1 TFF1 TFF2 TGFB1I1 TGIF2 THAP4 THBS1 THBS4 THOC2 THOC6 THOP1 THRAP3 THY1 TIMCC TIMELESS TIMM10 TIMM13 TIMM23 TIMM50 TIMM8B TIMP1 TIMP2 TIMP3 TK1 TLNRD1 TM4SF20 TM9SF4 TMBIM1 TMED4 TMED9 TMEM132A TMEM147 TMEM160 TMEM185B TMEM201 TMEM203 TMEM208 TMEM250 TMEM259 TMEM33 TMEM43 TMEM47 TMEM59 TMEM9 TMPO TMUB1 TNC TNFRSF19 TNFRSF1A TNPO2 TNPO3 TNRC18 TNS1 TNS2 TNS3 TNXB TOMM34 TOMM40 TONSL TOP1 TOP2A TOPBP1 TOR3A TP53 TP53INP2 TPD52L2 TPM1 TPM2 TPM3 TPR TPSAB1 TPSB2 TPX2 TRA2A TRA2B TRABD TRAF2 TRAF7 TRAP1 TRAPPC14 TRIAP1 TRIB3 TRIM24 TRIM26 TRIM28 TRIM56 TRIP6 TRMT1 TRMT112 TRMT6 TROAP TRPC4AP TRRAP TSC22D4 TSEN34 TSEN54 TSN TSPAN1 TSPAN2 TSPAN3 TSPAN6 TSSC4 TTI1 TTK TTYH3 TUBA1A TUBA1B TUBA1C TUBB TUBB4B TUBB6 TUBG1 TUFM TWSG1 TXNIP TYK2 U2AF2 U2SURP UBA1 UBA2 UBALD2 UBAP2 UBAP2L UBE2C UBE2L3 UBE2M UBE2O UBE2Q1 UBE2R2 UBE2S UBE2T UBL3 UBL5 UBL7 UBQLN4 UBTF UBXN1 UBXN4 UCKL1 UCP2 UFM1 UGT2B17 UGT8 UHRF1 UNC5CL UNG UPF1 UPF2 UPF3A UPF3B USF1 USF2 USP1 USP10 USP11 USP21 USP22 USP5 USP7 VARS1 VAV2 VBP1 VCL VCP VEGFA VHL VIL1 VILL VMA21 VNN1 VPS72 VSIG4 VSNL1 WBP11 WDR18 WDR43 WDR45B WDR46 WDR5 WDR6 WDR77 WIZ WLS WRNIP1 WWTR1 XAB2 XPO1 XPO5 XPO6 XRCC1 XRCC5 XRN2 YBX1 YDJC YPEL5 YTHDF1 YTHDF2 YWHAB YWHAE YWHAQ YY1 ZBED1 ZBTB4 ZC3H13 ZC3H15 ZC3H3 ZC3H4 ZCCHC24 ZCCHC3 ZDHHC12 ZDHHC20 ZDHHC5 ZDHHC8 ZEB1 ZFPM1 ZKSCAN1 ZMIZ2 ZMYND19 ZMYND8 ZNF146 ZNF217 ZNF282 ZNF296 ZNF316 ZNF444 ZNF503 ZNF574 ZNF579 ZNF598 ZNF629 ZNF664 ZNF672 ZNF687 ZNF703 ZNF768 ZNF787 ZNF865 ZNRF3 ZSWIM1 ZWINT

Column: 10238_2024_1525_MOESM1_ESM.xlsx-S1_2-Table_S1_2_Differentially_expressed_genes_for_METTL3_high-_and_low-expressed_samples
Genes (1606): A2M AAMP ABCA2 ABCE1 ABO ACIN1 ACKR1 ACP1 ACTA2 ACTG1 ACTL6A ACTN1 ADAR ADD3 ADGRA2 ADGRL1 ADNP AEBP1 AGMAT AGO2 AGPAT5 AHCTF1 AHCY AHNAK AHNAK2 AHSA1 AIF1 AKAP1 AKAP11 AKAP17A AKIRIN2 ALDH18A1 ALDH2 ALDH3B1 ALKBH5 ALKBH7 ALYREF AMD1 ANGPTL2 ANKRD10 ANLN ANP32A ANP32B ANP32E ANTXR1 ANTXR2 ANXA1 ANXA5 ANXA6 AOC3 AP2S1 APEH APEX1 API5 AQP5 ARFGEF2 ARGLU1 ARHGAP1 ARHGAP11A ARHGAP39 ARHGEF16 ARID1A ARL6IP5 ARPC2 ARPP19 ASF1B ASPN ATAD2 ATAD3A ATE1 ATIC ATP11A ATP13A1 ATP13A3 ATP5F1A ATP5F1B ATP5MC1 ATP5PB ATP6V0E1 ATP6V1E1 ATXN2L AUP1 AURKA AURKB AXIN2 AXL AZIN1 B2M B4GALT5 BAG3 BAG6 BARX1 BAZ1B BAZ2A BCAS1 BCLAF1 BCOR BEX3 BEX4 BGN BIRC5 BLTP2 BLVRA BLVRB BOP1 BRAT1 BRCC3 BRD2 BRD4 BRI3BP BRK1 BTBD1 BUB1 BUB1B BUB3 BUD13 BYSL BZW2 C11orf96 C1QA C1QBP C1QC C1R C1S C2CD4A C6orf62 C8orf33 C8orf82 CABIN1 CACYBP CAD CALD1 CAPG CAPN2 CAPRIN1 CARM1 CARMIL1 CASP2 CASP3 CASP6 CASQ2 CAST CAVIN1 CAVIN3 CBFB CBX1 CBX2 CBX3 CCAR1 CCAR2 CCDC117 CCDC137 CCDC47 CCDC80 CCDC86 CCN1 CCN2 CCNA2 CCNB1 CCNB1IP1 CCNB2 CCNL2 CCT3 CCT4 CCT5 CCT7 CCT8 CD14 CD151 CD320 CD46 CD59 CD63 CDC16 CDC20 CDC25B CDC42BPB CDC45 CDC5L CDCA2 CDCA4 CDCA5 CDCA7 CDCA8 CDIPT CDK1 CDK16 CDK9 CDKN1A CDKN1B CDKN3 CDT1 CDV3 CEBPZ CELF1 CEMIP2 CENPA CENPF CENPM CENPV CENPW CENPX CEP170B CEP55 CFL2 CHAMP1 CHCHD3 CHERP CHMP2A CHMP3 CHMP4B CHRAC1 CHRDL2 CHTOP CIAO1 CIAO2A CIZ1 CKAP2 CKAP5 CKS1B CKS2 CLCA2 CLCN3 CLDN15 CLDN18 CLEC11A CLEC14A CLIC3 CLIC4 CLIP3 CLK2 CLNS1A CLTB CLTC CLU CLUH CMIP CNIH1 CNN1 CNNM3 CNNM4 CNOT1 CNOT11 COA7 COASY COL6A2 COL8A1 COLGALT1 COMMD6 COPB1 COPS3 COX7A1 COXFA4 CPA3 CPED1 CPNE3 CPNE7 CPOX CPQ CPSF1 CPSF3 CPSF6 CPSF7 CPXM2 CREBZF CRIP2 CRISPLD2 CRK CRKL CRTAP CRYAB CS CSE1L CSK CSNK1G2 CSRNP1 CSRP1 CSTF2 CTHRC1 CTNNB1 CTSE CTSH CTSK CTSO CUL1 CUL4A CXCL17 CYB5R3 CYBRD1 CYC1 CYGB CYP2C18 CYSTM1 DAP3 DARS2 DAXX DAZAP1 DCAF1 DCAF12 DCAF16 DCAF7 DCK DCN DDAH1 DDB1 DDOST DDR2 DDX17 DDX18 DDX21 DDX23 DDX27 DDX39A DDX39B DDX3X DDX42 DDX5 DDX54 DDX56 DEK DENND4B DENR DEPP1 DES DFFA DGCR2 DHCR7 DHRS3 DHX15 DHX30 DHX9 DKC1 DLAT DLD DLGAP5 DLST DMPK DNAJA1 DNAJC11 DNAJC3 DNMT1 DPH2 DPYSL3 DRG1 DSCC1 DSN1 DSTN DTL DTYMK DUS1L DUSP1 DUSP23 DUSP3 DUT DVL1 DYNC2I2 DYNLRB1 E2F1 E2F4 EBNA1BP2 EBPL ECM1 ECPAS ECRG4 ECT2 EDIL3 EFEMP1 EFEMP2 EFNA3 EFR3A EFTUD2 EHD2 EHMT2 EID1 EIF1AX EIF2A EIF2S1 EIF2S3 EIF3A EIF3B EIF3D EIF3H EIF3I EIF3J EIF4A2 EIF4A3 EIF4B EIF4G1 EIF5A ELAC2 ELF1 ELN EMILIN1 EML4 ENC1 ENG ENO1 ENOPH1 ENTR1 ENTREP3 EP300 EPAS1 EPCAM EPHB2 EPOP EPRS1 EPS8L1 ERH ERMP1 ESAM ESD ESRP1 ETF1 ETV4 EWSR1 EXOSC10 EXOSC2 EXOSC4 EXOSC8 EZH2 F2R FAM120A FAM168B FAM20C FAM3B FAM91A1 FARSA FARSB FASN FASTKD4 FASTKD5 FAT1 FBL FBLN5 FBRSL1 FBXL6 FCER1G FEN1 FERMT2 FH FHL1 FHL2 FILIP1L FKBP3 FKBP4 FLOT1 FMOD FNBP1L FNBP4 FNDC10 FNDC3A FOLR2 FOXF1 FOXJ1 FOXM1 FOXRED2 FPGS FRAT2 FRMD8 FRZB FSTL1 FTL FTSJ3 FUBP1 FUS GADD45B GAL GANAB GAPDH GAR1 GART GAS1 GASK1B GATAD2A GBA2 GCN1 GEM GEMIN4 GGT5 GID8 GINS1 GINS2 GIT1 GLE1 GLO1 GLOD4 GLRX5 GLS GLTP GMCL1 GMPS GNA13 GNAI2 GNB1 GNG11 GNG12 GNL3 GNPDA1 GNPNAT1 GOLGA4 GOT2 GPATCH4 GPBP1L1 GPCPD1 GPI GPR108 GPRC5B GPX1 GPX3 GREM1 GRN GRSF1 GSKIP GSN GSPT1 GSR GTF3A GTF3C4 GTF3C5 GTPBP4 GTPBP6 GTSE1 GUCY1B1 GUF1 GYPC H2AC25 H2AZ1 HACD3 HAND2 HCFC1 HCFC1R1 HDAC1 HDHD5 HEATR1 HECTD1 HEG1 HES6 HGH1 HJURP HLA-A HLA-E HMGB1 HMGB2 HMGB3 HMGCR HMGN1 HMGN2 HMGN4 HMMR HNF4A HNF4G HNRNPA1 HNRNPA2B1 HNRNPA3 HNRNPAB HNRNPC HNRNPD HNRNPDL HNRNPF HNRNPH1 HNRNPH3 HNRNPK HNRNPL HNRNPM HNRNPR HNRNPU HOOK1 HOPX HP1BP3 HSDL2 HSF1 HSP90AA1 HSP90B1 HSPA4 HSPA5 HSPA8 HSPA9 HSPB1 HSPB6 HSPB7 HSPB8 HSPD1 HTATSF1 HTRA1 HUWE1 IARS1 IARS2 ICMT IDH1 IDH3B IFI6 IFIT1 IFITM2 IGFBP4 IGFBP5 IGFBP6 IGFBP7 IL1R1 IL1RN IL2RG ILF2 ILF3 IMMT IMP4 IMPA1 IMPDH2 INAFM1 INCENP INPPL1 INTS1 INTS10 INTS11 INTS13 INTS8 IPO5 IPO7 IPO9 IQANK1 IQGAP3 IRAG1 IRF2BP2 IRF8 ISLR ISOC1 ITGA3 ITGA6 ITGB5 ITM2B ITPK1 ITPKC IVNS1ABP JOSD2 JPT2 JUNB KANK2 KARS1 KAT2A KCNMB1 KCTD3 KDF1 KDM1A KDM1B KDM3B KDM5C KHDC4 KHDRBS1 KHSRP KIAA2013 KIF11 KIF18B KIF20A KIF22 KIF23 KIF2C KIF4A KIF5B KIFC1 KLF3 KLF5 KLF6 KLF9 KMT2B KNSTRN KPNA2 KPNA3 KPNB1 KRT19 LAMA4 LANCL1 LAPTM4A LARP1 LARP4 LBR LENG8 LEO1 LEPROT LETM1 LGALS1 LHFPL6 LIMS2 LIN7C LITAF LMNB1 LMNB2 LMO4 LMOD1 LONP1 LOXL1 LPCAT1 LRP4 LRPPRC LRRC32 LRRC45 LRRC47 LRRC58 LSG1 LSM14A LSR LTBP1 LTBP2 LUM LXN LY96 LYAR LYN LYPLA1 MAD2L1 MAD2L1BP MAFB MAGEA1 MAGEA12 MAGEA3 MAGOH MAML1 MAP1B MAP7 MAP7D1 MAPK1 MAPK1IP1L MAPK3 MARCHF2 MARCHF6 MARCKS MARS1 MARS2 MARVELD1 MAST2 MAT2A MCCC2 MCM2 MCM3 MCM4 MCM5 MCM6 MCM7 MCMBP MED13 MED14 MED4 MELK MEN1 MEST METAP1 METRNL METTL3 MFAP4 MFAP5 MFGE8 MFHAS1 MGAT5 MGLL MGME1 MGP MICOS13 MINK1 MKI67 MKRN1 MLEC MMP2 MMP28 MMP7 MOB1A MOGS MRFAP1L1 MRGPRF MRPL13 MRPL15 MRPL16 MRPL3 MRPL37 MRPL39 MRPL4 MRPL44 MRPL49 MRPL50 MRPS18B MRPS2 MRPS26 MRPS27 MRPS31 MRTO4 MSI1 MSRB3 MSX2 MT-CO2 MT-CO3 MT1F MT1X MT2A MTA1 MTA2 MTCH2 MTDH MTERF3 MTHFD1L MTIF2 MTMR4 MUC20 MXD1 MXRA7 MYADM MYB MYBBP1A MYBL2 MYC MYL12A MYL6 MYL9 MYLK MZT1 NAA15 NAA50 NAB1 NADK NAP1L4 NARS1 NARS2 NASP NAT10 NAXD NBN NCAPD2 NCAPG NCAPG2 NCBP1 NCKIPSD NCLN NCOA5 NCOA6 NCOR1 NDC1 NDC80 NDFIP2 NDN NDOR1 NDRG3 NDUFA3 NDUFV1 NECTIN2 NEK2 NELFB NEMP1 NEXN NFIC NFYA NHERF2 NIBAN1 NIFK NIPSNAP1 NKD2 NNMT NOA1 NOB1 NOC2L NOC4L NOL11 NOL6 NOL7 NOLC1 NONO NOP14 NOP56 NOP58 NOTCH1 NPC2 NPM1 NPM3 NR0B2 NR1H2 NR2F1 NRARP NRAS NSMF NSUN2 NT5DC2 NTN1 NTN4 NUCB1 NUCLEOLIN NUDC NUDT15 NUDT21 NUF2 NUP153 NUP155 NUP160 NUP188 NUP205 NUP210 NUP43 NUP50 NUP58 NUP85 NUP88 NUP98 NXF1 OASL ODC1 OGT OLA1 OLFML2B OLFML3 OPLAH ORC1 OST4 OTUD4 OXA1L PA2G4 PABPC1 PAICS PAK1IP1 PAN3 PAPOLA PARK7 PARP1 PARVA PATL1 PATZ1 PAXX PBK PBXIP1 PCK2 PCM1 PCMTD2 PCNA PCNP PCNX3 PCSK9 PDCD11 PDCL3 PDHA1 PDLIM3 PDLIM4 PDLIM7 PDPN PDS5A PDSS1 PEA15 PELP1 PER1 PES1 PFAS PFKL PGAM5 PGGHG PGK1 PGM5 PHB1 PHB2 PHF10 PHF5A PHLDA3 PHRF1 PI4K2B PIGU PIP5K1A PITPNB PITX1 PKIG PKM PKP2 PLA2G10 PLAT PLAUR PLCB3 PLCG1 PLEKHB2 PLK1 PLN PLPBP PLPP1 PLSCR1 PLVAP PLXDC2 PLXNB1 PM20D2 PMAIP1 PMEPA1 PMPCA PMPCB PNN PNP PNPT1 PNRC1 PNRC2 PODN PODXL2 POLD1 POLD2 POLDIP3 POLE3 POLR1E POLR2A POLR2B POLR2H POLRMT PPDPF PPIC PPID PPIF PPIL1 PPM1G PPP1CC PPP1R10 PPP1R11 PPP1R14A PPP1R15B PPP1R3C PPP1R8 PPP2R5D PPP4R2 PPP4R3A PPP6C PPRC1 PRAME PRDX3 PRELP PRKDC PRKX PRMT1 PRMT5 PRNP PROSER1 PROX1 PRP4K PRPF19 PRPF4 PRPF40A PRPF6 PRPF8 PRPS1 PRPS2 PRR15 PRR36 PRRC2A PRRC2B PRRC2C PRSS21 PRSS23 PSAT1 PSENEN PSMA3 PSMA4 PSMB1 PSMB5 PSMB7 PSMD5 PSME1 PSME2 PSMG1 PSPC1 PTAFR PTBP1 PTBP3 PTCD3 PTDSS1 PTGES2 PTGES3 PTK6 PTN PTPN11 PTPN23 PTTG1 PTTG1IP PUF60 PUM1 PUM2 PUM3 PUS7 PWP1 PXDC1 PYCARD PYCR1 PYGO2 QARS1 QRICH1 QSOX1 QSOX2 RAB11B RAB13 RAB14 RAB15 RAB31 RAB32 RAB34 RAB5C RAB6A RABAC1 RAC1 RAC3 RACGAP1 RAD21 RAD23B RAD51AP1 RAE1 RAI2 RAMP2 RAMP3 RAN RANBP1 RANBP2 RANGAP1 RAP1GAP2 RAP2A RARRES2 RARS1 RAVER1 RB1 RBBP4 RBBP7 RBM10 RBM12 RBM14 RBM15B RBM25 RBM38 RBM39 RBMX RBPMS RBPMS2 RCAN2 RCBTB1 RCC1 RCC2 RCN1 RCOR1 RECQL4 REEP4 REEP5 REPIN1 REXO4 RFC2 RFC3 RFK RFLNA RFWD3 RGMA RGS10 RGS2 RGS5 RHOB RHOC RHOD RHOG RIOK1 RNF11 RNF114 RNF138 RNF26 RNF39 RNF44 RNF6 RNPS1 RPA1 RPA2 RPF2 RPIA RPL3 RPL30 RPL4 RPL5 RPL7 RPL7A RPL7L1 RPL8 RPRD1B RPS3 RPS3A RPS6KA1 RPSA RPUSD1 RRAD RRAS RRM1 RRM2 RRN3 RRP1B RRP36 RRP9 RRS1 RSL1D1 RTCB RTKN RTL8B RTL8C RTN3 RTN4 RUVBL2 S100A11 S100A12 SAC3D1 SACK1E SACK1H SAFB SAMD1 SAMD5 SAMD9 SAP130 SAPCD2 SBF1 SCAF4 SCAP SCARA3 SCARB1 SCCPDH SCD SCRIB SDAD1 SDC2 SDC4 SDCBP2 SDHB SEC16A SEC23B SELENOI SELENOM SELENOW SEPHS1 SERBP1 SERF2 SERINC2 SERPINB3 SERPINB4 SERPINF1 SERPING1 SERTAD1 SET SETD2 SETD5 SF1 SF3A1 SF3A3 SF3B1 SF3B2 SF3B3 SFPQ SFRP1 SFRP4 SFXN4 SH3BGRL SH3BGRL3 SH3GLB2 SHMT2 SIGMAR1 SINHCAF SKA3 SLBP SLC12A2 SLC1A5 SLC25A22 SLC25A3 SLC29A2 SLC31A1 SLC33A2 SLC3A2 SLC40A1 SLC44A1 SLC4A2 SLC52A2 SLC5A6 SLC66A3 SLC71A2 SLC7A1 SLCO2A1 SLPI SLTM SMARCA4 SMARCA5 SMARCAD1 SMARCC1 SMARCD1 SMARCD2 SMC1A SMC2 SMC3 SMC4 SMG5 SMG7 SMIM22 SMIM24 SMOC2 SMPD1 SMPD4 SMS SMU1 SNAPC4 SND1 SNRNP200 SNRNP70 SNRPA SNRPA1 SNRPB SNRPC SNRPD3 SNRPE SNU13 SNW1 SNX5 SNX6 SOD3 SON SORBS1 SOX12 SOX9 SP1 SPAG5 SPARC SPARCL1 SPEN SPIN1 SPINDOC SPINK1 SPOCK1 SPRY2 SPRYD3 SPSB1 SPTLC2 SPTSSB SREBF1 SRM SRP9 SRRM1 SRRM2 SRRT SRSF1 SRSF10 SRSF11 SRSF2 SRSF3 SRSF5 SRSF6 SRSF7 SSB SSBP4 SSC5D SSR1 SSR4 SSRP1 ST13 STAG2 STARD7 STIP1 STK35 STMN1 STOM STOML2 STRAP STT3A STT3B SUCLG1 SUGP2 SUPT16H SURF2 SURF4 SURF6 SUZ12 SVIL SYK SYNCRIP SYNPO SYVN1 TACC3 TACR2 TACSTD2 TAF15 TAF2 TAF9 TAGLN TARDBP TBC1D4 TBL1XR1 TBX3 TCEA1 TCEAL8 TCEAL9 TCERG1 TCF12 TCF20 TCF3 TCN2 TCOF1 TCP1 TELO2 TENT5B TEX261 TFB2M TFDP1 TFF1 TFF2 TFRC TGDS TGFB1I1 TGFBI TGM2 TGS1 THAP4 THBD THOP1 THRAP3 THY1 TIA1 TIMCC TIMELESS TIMM17A TIMP1 TIMP2 TKT TMC4 TMEM106C TMEM119 TMEM160 TMEM201 TMEM203 TMEM204 TMEM219 TMEM238 TMEM33 TMEM37 TMEM45B TMEM47 TMEM63A TMEM69 TMPO TMSB4X TMT1A TMX1 TMX2 TNFRSF10B TNFRSF12A TNFRSF19 TNFSF10 TNFSF12 TNPO2 TNPO3 TNS1 TNS2 TOB2 TOMM22 TOMM34 TOMM70 TONSL TOP1 TOP2A TOP2B TOPBP1 TP53 TP53INP2 TPD52L2 TPI1 TPM1 TPM2 TPP2 TPR TPRN TPSAB1 TPSB2 TPX2 TRA2A TRA2B TRABD TRADD TRAP1 TREM2 TRIB2 TRIM24 TRIM28 TRIM47 TRIP13 TRIP6 TRMT1 TRMT10C TRNP1 TROAP TRPC4AP TSC22D3 TSN TSPAN1 TSR1 TTC38 TTI1 TTK TTLL12 TUBA1A TUBA1B TUBB TUBB4B TUBB6 TUFM TUG1 TWSG1 TXLNA TXLNG TYMS TYROBP U2AF2 U2SURP UBA1 UBA2 UBAC2 UBAP2 UBAP2L UBC UBE2K UBE2N UBE2O UBE2R2 UBE2T UBE3C UBQLN1 UBQLN4 UBR7 UBTF UBXN4 UCKL1 UFM1 UHMK1 UHRF1 UNG UPF1 UQCRC2 USO1 USP1 USP10 USP14 USP22 USP39 USP5 USP7 USP9X UTP4 VAMP5 VAMP8 VARS1 VAV2 VBP1 VCAN VCL VDAC1 VDAC3 VEGFA VEGFB VIL1 VILL VIM VRK1 VSIG2 VSIR VSNL1 WASHC5 WBP11 WDR43 WDR45B WDR46 WDR5 WDR6 WDR75 WDR77 WDR82 WLS WRNIP1 WWTR1 XPO1 XPO5 XPO6 XPO7 XRCC5 XRCC6 XRN2 YBX1 YDJC YPEL3 YPEL5 YTHDF1 YTHDF2 YTHDF3 YWHAE YWHAQ YY1 ZBED1 ZBED4 ZBTB4 ZBTB7A ZC3H13 ZC3H15 ZC3H3 ZC3H7B ZC3HAV1L ZCCHC24 ZCCHC3 ZEB1 ZFAND1 ZFP36L1 ZFR ZG16B ZMIZ2 ZMYND19 ZNF146 ZNF282 ZNF318 ZNF358 ZNF524 ZNF598 ZNF664 ZNRF3 ZRANB2 ZWINT
